Paper: PMC9158333
Source: Rummagene, which extracts columns of genes from supplementary tables. Genes are given as human symbols even where the study used another organism, and not in the table's order.

Column: Table1.XLSX-Sheet1-GeneName
Caption: Click here for additional data file
Genes (23): A4GALT, ACACA, ACLY, ASNS, ASPG, CAD, CPS1, DHODH, ELOVL6, FBP1, G6PD, GLS, GLS2, GLUD1, GOT1, GYS1, IDH2, IMPDH2, OGDH, PDP1, PPAT, PYGL, TKT
